Paper: PMC12700268 (part 4 of 4)
Gene lists read by software from the paper's tables and supplementary files (Rummagene). Names were converted to human gene symbols, whatever the organism studied; row order is not kept.

Column: rccm.202501-0217OCS2.xlsx-Table_S8_Sheet_3-names
Genes (1872): AAGAB ABCB10 ABCC1 ABCF2 ABHD17A ABHD17C ABHD2 ABHD3 ABHD6 ABL1 ABLIM3 ABR ABTB3 ACACA ACAD11 ACAP2 ACBD3 ACER3 ACOX2 ACSL1 ACSL3 ACSL4 ACTG1 ACTR2 ACTR3 ACVR1 ACVR1B ADAM10 ADAM17 ADAM19 ADAM9 ADAMTS2 ADAP1 ADARB1 ADCY3 ADCY7 ADCY9 ADD1 ADD3 ADGRB3 ADGRG3 ADK ADM ADORA2A ADORA2B AEBP2 AFF1 AGBL5 AGFG1 AGO2 AGO4 AGPAT3 AGTPBP1 AHCYL2 AHR AIM2 AKAP10 AKAP13 AKAP8L AKNAD1 AKT1 AKT3 ALCAM ALDH1A2 ALDH4A1 ALDOA ALKBH1 ALOX15B ALOX5AP ALPK1 ALYREF AMBRA1 AMPH ANK2 ANKDD1A ANKFY1 ANKHD1 ANKIB1 ANKMY1 ANKRD11 ANKRD13A ANKRD13C ANKRD17 ANKRD22 ANKRD34B ANKRD40 ANKRD44 ANKRD6 ANKS1A ANKUB1 ANO10 ANO5 ANO8 ANTXR2 ANXA2 ANXA3 AOAH AP2A2 AP3B1 AP3S2 AP4E1 AP5B1 APAF1 APBB1IP APC APOO AQP9 ARAP2 ARB2A AREL1 ARFGEF1 ARFGEF2 ARHGAP12 ARHGAP15 ARHGAP18 ARHGAP19 ARHGAP24 ARHGAP25 ARHGAP26 ARHGAP31 ARHGAP32 ARHGEF11 ARHGEF18 ARHGEF3 ARID1B ARID2 ARID4B ARIH1 ARL15 ARL8A ARMC9 ARMH3 ARMH4 ARPC1A ARPC1B ARPC4 ARPC5 ARRB1 ARSB ASAP1 ASB1 ASB7 ASCC3 ASGR2 ASH1L ASPH ASPHD2 ASXL1 ATAD2B ATE1 ATF6 ATF7 ATG16L1 ATG7 ATG9A ATOSA ATP10A ATP11A ATP11B ATP11C ATP2A2 ATP2C1 ATP5PO ATP8A1 ATP8B4 ATP9B ATRN ATXN1 ATXN7 ATXN7L1 AUH AUTS2 AVEN AXIN1 B3GALT6 B4GALT5 BABAM2 BACC1 BACH1 BAG3 BAHD1 BAIAP2L1 BASP1 BATF BATF2 BAZ1A BAZ2B BBS9 BCAS3 BCAT1 BCL2 BCL2L1 BCL3 BCL6 BCL7C BCL9L BCR BEST1 BICRAL BIN3 BIRC6 BLM BLOC1S1 BLOC1S5 BMAL1 BMP2K BMPR2 BOLA2 BORCS8 BRAF BRD7 BRI3 BTBD6 BTBD7 BTRC C11orf68 C11orf71 C11orf98 C17orf67 C1QA C1RL C1orf122 C2 C2CD5 C3AR1 C7orf25 C8orf82 CAB39 CAB39L CALCRL CALML4 CAMK2D CAMKMT CAMSAP1 CAP1 CAPN3 CAPNS1 CARM1 CASD1 CASK CASTOR2 CASZ1 CBFA2T2 CBFB CBL CC2D2B CCDC134 CCDC142 CCDC146 CCDC149 CCDC61 CCDC71L CCDC85C CCDC88C CCDC91 CCND3 CCNQ CCNY CCNYL1 CD163 CD163L1 CD302 CD38 CD55 CD63 CD81 CD82 CDC14A CDC27 CDC34 CDC42BPA CDC42BPB CDC42SE2 CDCA7L CDHR2 CDK14 CDK17 CDK19 CDK2AP1 CDK6 CDK8 CDKAL1 CDKN1C CDKN2B CDR2 CDV3 CDYL CDYL2 CEBPA CEBPB CEBPD CELF2 CEMIP2 CENPA CEP128 CEP192 CERS6 CFL1 CHKB CHMP4A CHPT1 CHST11 CHST15 CHSY1 CHUK CIDEB CITED4 CLASP1 CLASP2 CLEC16A CLIC4 CLIP1 CLIP2 CLIP4 CLN3 CLTC CLTCL1 CLU CMC1 CMIP CMTM1 CMTM4 CMTM8 CNBD2 CNNM2 CNNM3 CNOT4 CNPY2 COG5 COG7 COG8 COMMD10 COMMD3 COMMD7 COP1 COPRS CORO1C CORO2A CORO7 COTL1 CPEB3 CPEB4 CPNE2 CPNE8 CPQ CPT1A CPT1B CR1 CRADD CRAMP1 CRCP CREB1 CREB5 CREBBP CRIP1 CRISPLD2 CRK CRLS1 CROCC CRTC1 CSAD CSGALNACT1 CSGALNACT2 CSNK1G1 CSNK2A2 CSNK2B CST7 CTBP1 CTBP2 CTDNEP1 CTDP1 CTIF CTNNA1 CTSB CTSD CTSZ CTU1 CUBN CUEDC1 CUL1 CUL3 CUX1 CYBA CYP19A1 CYP1B1 CYP51A1 CYRIA CYRIB DAAM2 DACH1 DAPK1 DBNDD2 DCAF1 DCAF5 DCUN1D2 DDIT4 DDX19B DDX39B DDX60L DEAF1 DENND1A DENND1B DENND4A DENND4C DENND5A DENND6A DEXI DGKG DGKH DHCR24 DHFR DHRSX DHX32 DHX34 DIABLO DIAPH2 DICER1 DIP2B DIS3L2 DISC1 DLEC1 DLG1 DMXL2 DNAAF5 DNAAF9 DNAJC11 DNAJC13 DNAJC25 DNAJC5 DNLZ DNM2 DOCK1 DOCK10 DOCK2 DOCK4 DOCK5 DOCK8 DOT1L DPH1 DPYD DRC8 DSC2 DTNB DTNBP1 DUS1L DYM DYNLT2B DYRK1A DYSF E2F2 E2F3 ECH1 ECHDC3 ECI1 ECPAS EEF1G EEFSEC EFHD2 EFR3A EGLN1 EGLN2 EHBP1 EHBP1L1 EID2 EIF3B EIF3CL EIF4A1 EIF4E3 EIF4G3 ELANE ELF1 ELF2 ELK3 ELMO1 ELMO2 ELP4 EMG1 EMILIN2 ENDOG ENO1 ENO4 ENOX2 ENTPD7 ENTR1 EPAS1 EPB41L3 EPC2 EPDR1 EPG5 EPHB2 EPS15 EPSTI1 ERC1 ERCC5 ERCC6L2 ERGIC1 ERLIN1 ERMP1 ERO1A ERVK3-1 ESRRA ESYT2 ETFB ETS1 ETS2 ETV6 ETV7 EVA1B EVI5 EVI5L EXOC2 EXOC4 EXOC6 EXOC6B EXOC8 EXT1 EYA3 EZH2 FADD FAF1 FAM107B FAM117B FAM168A FAM168B FAM193A FAM20A FAM20B FAM20C FAM219A FAM222B FAM234B FAM241A FAM53B FAM89A FAM89B FAR1 FAR2 FARS2 FBH1 FBN2 FBRSL1 FBXL14 FBXL15 FBXL17 FBXL18 FBXL19 FBXL20 FBXL5 FBXL6 FBXO11 FBXO34 FBXO38 FBXO42 FBXO46 FBXW11 FBXW4 FBXW7 FBXW8 FCGR1A FCGR3A FCHO2 FCHSD2 FDX2 FER FGD4 FHIP2A FHIT FIRRM FKBP1B FKBP5 FLT3 FLVCR2 FMN1 FMNL2 FN1 FNBP1 FNDC3A FNDC3B FNIP2 FNTB FOCAD FOXK1 FOXK2 FOXN2 FOXN3 FOXO1 FOXO3 FOXP1 FPGT FPR1 FPR2 FRAT1 FRAT2 FRMD3 FRMD4B FRS2 FRY FRYL FSIP1 FTL FUBP3 FUT7 FUT8 FYN GAB1 GAB2 GABPB1 GADD45A GALK2 GALNT10 GALNT2 GALNT4 GALNT7 GAREM1 GAS6 GAS7 GATAD2A GATAD2B GBE1 GBF1 GBGT1 GBP1 GBP2 GBP5 GCA GCH1 GCNT1 GIGYF2 GIMAP5 GLCCI1 GLRX5 GLT1D1 GLT8D2 GM2A GMDS GMEB2 GNA12 GNA13 GNAI2 GNAQ GNAS GNB1 GNB2 GNG10 GNL3L GPATCH8 GPD2 GPER1 GPHN GPHRB GPR137B GPR160 GPR27 GPRIN3 GPS2 GRAMD4 GRB10 GRB2 GRK3 GRK6 GSG1 GSK3A GSK3B GSPT1 GSR GTF2E2 GTF2H4 GTPBP6 H1-10 H1-2 H1-3 H1-4 H1-5 H2AC11 H2AC13 H2AC16 H2AC17 H2AC20 H2AC6 H2AJ H2AZ2 H2BC12 H2BC5 HCK HDAC4 HDAC8 HDAC9 HDGF HDGFL2 HEATR1 HEATR5A HEATR5B HEBP2 HECA HECTD4 HECW2 HEG1 HELZ HERC3 HFM1 HIC2 HIGD1A HIP1 HIPK2 HIPK3 HIVEP1 HIVEP2 HK1 HK3 HLA-A HLA-G HLCS HLX HMGB2 HMGXB3 HNRNPA2B1 HNRNPAB HNRNPD HNRNPUL2 HOMER3 HOOK2 HOXA10 HOXA9 HP HPGD HRAS HS2ST1 HS6ST1 HSD17B1 HSD3B7 HTRA1 HTT ICAM4 ICE1 IDH1 IER5L IFFO2 IFI27 IFI30 IFITM10 IFITM2 IFITM3 IFNAR2 IFNGR2 IFT54 IGF1R IGF2R IGFBP2 IGFLR1 IL10RB IL15 IL1R1 IL1R2 IL1RAP IMMP2L IMP3 IMPA2 INKA2 INO80 INO80B INPP4A INPP5A INSL6 INVS IP6K1 IPCEF1 IPMK IPPK IQCB1 IQGAP1 IQGAP2 IQSEC1 IRAK3 IRF9 IRS2 ISY1 ITCH ITFG1 ITGA7 ITGAM ITGB2 ITIH4 ITPK1 ITPKC ITPR2 ITSN1 JAK2 JAK3 JARID2 JAZF1 JCHAIN JDP2 JMJD7 JRKL JUND KANSL1 KANSL1L KAT2B KATNIP KBTBD4 KCMF1 KCNE1 KCNG2 KCNJ15 KCNK13 KCNMA1 KCNMB4 KCNQ1 KCTD2 KDM1A KDM2A KDM3B KDM4A KDM4B KDM4C KDM6A KDM7A KHDRBS1 KHNYN KIAA0232 KIAA0825 KIAA1958 KIAA2013 KIF13A KIF13B KLC1 KLF13 KLF2 KLF7 KLF9 KLHDC10 KLHL2 KLHL8 KMT2B KMT2C KMT5B KPNA1 KREMEN1 KSR1 KYNU L3MBTL4 LACTB LAMC1 LANCL2 LARP1 LARP4B LARS2 LCOR LCORL LCP1 LDAH LDB1 LDLRAD3 LDLRAD4 LFNG LGALS1 LHFPL2 LIMK2 LIN52 LMBR1 LMNB1 LMNB2 LMO2 LMTK1 LMTK2 LOC102724594 LONRF3 LOXHD1 LPAR1 LPGAT1 LPP LRBA LRCH1 LRMDA LRP8 LRRC37A3 LRRC8C LRRC8D LRRK2 LRTOMT LSAMP LSM14B LTA4H LTB4R2 LUC7L2 LY75 LYL1 LYN MACIR MACROH2A1 MAFK MAML1 MAML2 MAML3 MAN1A1 MAOA MAP2K1 MAP2K2 MAP2K4 MAP2K5 MAP2K6 MAP3K1 MAP3K10 MAP3K2 MAP3K3 MAP3K5 MAP3K6 MAP4K3 MAP4K4 MAPK1 MAPK14 MAPK3 MAPK8 MAPK9 MAPKAP1 MAPKAPK2 MARCHF1 MARCHF2 MARCHF7 MARK2 MARK3 MARK4 MARVELD1 MAST2 MAZ MBD2 MBD5 MBNL1 MBTD1 MCEMP1 MCM9 MCMBP MCTP1 MCTP2 MCU MDFIC ME1 MED13 MED13L MED26 MED27 MEF2A MEF2B MEFV MEGF9 MERTK METRN METRNL METTL15 METTL6 MFAP3 MFGE8 MGAM MGAT4B MGAT5 MICALL1 MICU1 MICU2 MINDY3 MKI67 MKLN1 MLLT1 MMP24OS MMP25 MNAT1 MNDA MOB3B MON2 MORC2 MOSMO MPND MPO MPP7 MRGBP MS4A4A MS4A4E MS4A6E MSANTD2 MSH3 MSI2 MSN MSRB2 MT1F MT2A MTA3 MTARC1 MTCP1 MTFR1 MTM1 MTMR1 MTMR3 MTSS1 MTURN MVB12B MXD4 MXI1 MXRA7 MYCBP2 MYH9 MYL6 MYO1E MYO1F MYO7A MYO9B MYOF MZT2A MZT2B N4BP1 NAA10 NACC2 NAGLU NAIP NAMPT NBAS NBEAL1 NBEAL2 NBPF26 NCF1 NCK2 NCOA1 NCOA2 NCOA3 NCOA6 NCOR2 NDST2 NDUFA11 NDUFA13 NDUFA7 NDUFB8 NDUFC2 NECTIN2 NEK7 NENF NETO2 NFAT5 NFATC3 NFIA NFIL3 NFKB1 NFXL1 NHSL1 NHSL3 NICN1 NKG7 NLK NLRC4 NLRC5 NLRP12 NME1 NOCT NOL10 NOL12 NOMO2 NOS1AP NPDC1 NPEPL1 NPIPB13 NPIPB3 NPIPB4 NPTN NR2C2 NR6A1 NRF1 NRGN NRIP1 NSF NSMCE2 NSUN3 NT5C2 NT5DC2 NTNG2 NTSR1 NUMB NUP153 NUP98 OAZ1 OGDH OOEP OPN3 OSBP OSBPL11 OSBPL8 OSBPL9 OSGIN2 OXSR1 P4HA2 PABPN1 PACS1 PACSIN2 PAFAH1B1 PAG1 PAM PAM16 PAN3 PANK2 PAQR3 PARL PARN PARP4 PAX8 PAXBP1 PBRM1 PBX3 PCCA PCNX1 PCSK5 PDCD7 PDE3A PDE3B PDE4D PDE7A PDE8A PDGFC PDK3 PDK4 PDS5A PDS5B PDSS2 PDXK PDXP PDZD8 PELI1 PELI2 PELI3 PEX14 PEX6 PFKFB3 PFKP PFN1 PGAP6 PGD PGP PGS1 PHACTR2 PHC2 PHF21A PHF23 PHLPP1 PI4K2A PI4K2B PIAS1 PIBF1 PICALM PICK1 PIGK PIK3AP1 PIK3C2A PIK3CA PIK3CB PIK3CD PIK3R2 PIK3R5 PIM1 PINK1 PINX1 PIP4K2A PITPNA PITPNC1 PIWIL4 PKD2 PKM PKP4 PLA2G4A PLA2G4B PLA2G6 PLAC8 PLBD1 PLCB1 PLCL1 PLCL2 PLD1 PLEKHA7 PLEKHM2 PLEKHM3 PLEKHO1 PLEKHO2 PLIN2 PLSCR3 PLXDC2 PLXNC1 PMF1 PNRC1 POU2F1 PPAN PPARD PPARG PPFIA1 PPM1B PPM1H PPM1L PPP1R12B PPP1R14B PPP1R16B PPP1R35 PPP2CB PPP2R2A PPP2R2D PPP2R5A PPP3CA PPP3CB PPP3R1 PPP4R1 PPP6R1 PPP6R3 PRDM10 PRDM2 PREX1 PRH1 PRICKLE1 PRICKLE4 PRIM2 PRKACA PRKAG2 PRKAR2B PRKCA PRKCB PRKCE PROSER2 PRR12 PRR14L PRR16 PRRC2B PSEN1 PSMA2 PSMD1 PSTPIP2 PTBP2 PTDSS2 PTEN PTK2B PTP4A2 PTPN1 PTPN12 PTPN9 PTPRA PTPRC PTPRJ PTPRM PTTG1 PUDP PUM1 PUM2 PWWP2B PXMP2 PYCARD QKI QTMAN R3HCC1L R3HDM2 RAB10 RAB11FIP2 RAB11FIP3 RAB12 RAB13 RAB1A RAB21 RAB22A RAB27A RAB31 RAB32 RAB39A RAB3GAP2 RAB40C RAB43 RAB4B RAB5IF RAB6A RAB7A RAB8B RABEP1 RABGAP1 RABGAP1L RABGEF1 RABL6 RAC1 RAD23B RAD50 RAD51B RAI1 RALBP1 RALGAPA2 RALGPS2 RANBP9 RAP1B RAP1GAP2 RAPGEF1 RAPGEF2 RAPGEF6 RASA1 RASA2 RASA3 RASSF2 RASSF3 RAVER1 RB1 RBFOX2 RBL1 RBM15B RBM27 RBM38 RBM4 RBM47 RBMS1 RCAN1 RCC1L RCOR1 RELL1 REPS1 REPS2 RERE RETN RFFL RFNG RFX2 RFX3 RFX7 RGL1 RGPD8 RHBDD1 RHOBTB3 RHOQ RHOT1 RHOU RIC1 RIN3 RIPK1 RIPOR2 RLF RMND5A RNASE1 RNASE2 RNASE3 RNASEK RNF111 RNF144B RNF149 RNF169 RNF185 RNF187 RNF220 RNF24 RNF31 RNF38 RNGTT ROCK1 RPTOR RRAGD RRAS RREB1 RRP36 RSRC1 RTEL1 RUFY1 RUFY3 RUFY4 RUMY1 RUNX1 RUSC2 RYK S100A11 S100A12 S100A6 S100A8 S100A9 S100P S1PR4 SAMD8 SAMHD1 SAMSN1 SAP130 SAP30 SAP30L SARNP SBF2 SBNO2 SCAF8 SCAPER SCFD1 SCFD2 SCLT1 SCMH1 SCO2 SDC2 SDHAF2 SEC24A SEC24B SEC24D SECTM1 SEL1L3 SELENOI SELENOO SEMA4D SEMA6B SENP3 SERF2 SERPINB1 SESN1 SESTD1 SFMBT2 SGK3 SGMS1 SGMS2 SGPP1 SGSM3 SH2B2 SH3BGRL3 SH3BP5 SH3GL1 SH3GLB2 SH3PXD2B SH3RF3 SHLD2 SHPK SIAH1 SIAH2 SIGLEC5 SIGLEC9 SIK3 SIPA1L1 SIPA1L2 SIPA1L3 SIRPA SIRPB2 SIRPD SIRT1 SKAP2 SLA SLAIN2 SLAMF7 SLC10A7 SLC11A1 SLC12A6 SLC15A4 SLC16A6 SLC16A7 SLC1A3 SLC20A2 SLC22A15 SLC23A2 SLC25A12 SLC25A24 SLC25A25 SLC26A3 SLC26A8 SLC2A13 SLC35A1 SLC35D2 SLC35F1 SLC35F5 SLC36A1 SLC36A4 SLC39A11 SLC39A3 SLC39A8 SLC45A4 SLC52A2 SLC60A2 SLC71A1 SLC71A2 SLC7A1 SLC8A1 SLC9A8 SLC9A9 SLCO3A1 SLCO4A1 SLCO5A1 SLK SLMAP SMAD1 SMAD3 SMAD4 SMAP2 SMARCA2 SMARCD2 SMARCD3 SMCHD1 SMG6 SMG7 SMIM13 SMPD2 SMURF1 SMYD3 SNF8 SNTB1 SNTB2 SNX13 SNX15 SNX24 SNX3 SOCS1 SORCS2 SOS1 SOS2 SP100 SP3 SPECC1L SPI1 SPIDR SPIRE1 SPOCK1 SPOPL SPPL3 SPRED2 SPRY2 SPSB1 SPTBN1 SPTLC2 SQOR SRBD1 SRCAP SREBF2 SRF SRGAP2 SRGAP2B SRGAP2C SRM SRPK1 SRPK2 SRRM2 SRSF9 SRXN1 SSBP2 SSBP4 SSH2 ST14 ST6GALNAC3 ST6GALNAC6 ST7 ST8SIA4 STAB1 STAG1 STAM2 STARD13 STAT1 STAT5B STAU2 STEAP1B STIM1 STIMATE STK10 STK24 STK3 STK32B STK39 STK40 STPG4 STRN STRN3 STS STUB1 STX2 STX8 STXBP5 SUFU SULT1B1 SUMF1 SUPT3H SUSD1 SUSD6 SV2C SVIL SWAP70 SWT1 SYK SYNC SYNJ1 TAB2 TADA2B TAF10 TAF2 TANC2 TANGO6 TANK TAOK3 TAP2 TAPT1 TATDN2 TBC1D1 TBC1D14 TBC1D15 TBC1D16 TBC1D2 TBC1D22A TBC1D22B TBC1D2B TBC1D30 TBC1D5 TBC1D8 TBCEL TBCK TBK1 TBL1X TBL1XR1 TBXAS1 TCEA2 TCF12 TCF20 TCF4 TCF7L2 TCFL5 TCN2 TDRD7 TDRD9 TEC TENT2 TENT4A TERF2 TET2 TET3 TEX14 TEX2 TFCP2 TFDP1 TG TGFB1 TGFBR2 THADA THAP12 THBS1 TIAM2 TICAM2 TIMP2 TIMP4 TIRAP TJP2 TLE1 TLE4 TLK1 TLK2 TLN1 TLR2 TM9SF3 TMBIM4 TMCC1 TMED7 TMED8 TMEM117 TMEM127 TMEM131 TMEM131L TMEM135 TMEM144 TMEM164 TMEM165 TMEM170B TMEM181 TMEM203 TMEM238 TMEM38A TMEM39A TMEM65 TMIGD3 TMOD3 TMPO TMT1B TMTC1 TMTC2 TNFRSF10C TNFSF12 TNIK TNKS TNNT1 TNPO3 TNRC18 TNRC6A TNS3 TOP1 TOP2B TOP3B TP53BP2 TPGS1 TPM3 TPM4 TPRG1 TPRG1L TPST1 TRAF3 TRAK1 TRAPPC10 TRAPPC5 TRAPPC8 TRAPPC9 TRIM14 TRIM24 TRIM25 TRIM34 TRIM44 TRIM62 TRIO TRIP12 TRIP4 TRPM2 TRPS1 TRPV4 TSHZ3 TSNARE1 TSR3 TTC27 TTC33 TTC7A TTLL5 TULP4 TUT7 TVP23C TXNDC5 TXNL4A TXNRD1 TYW1 TYW1B UBA6 UBAC2 UBALD2 UBAP1 UBASH3B UBE2E2 UBE2F UBE2G1 UBE2H UBE2K UBE2M UBE2O UBE2R2 UBE2S UBE2V1 UBE2W UBE3C UBP1 UBR1 UBR2 UBR3 UBR5 UBTD1 UBTD2 ULK4 UMAD1 UNC5A UNC5D UNC93B1 UPF1 UPK3BL1 UPP1 UQCC1 URI1 USP10 USP12 USP15 USP24 USP25 USP3 USP32 USP34 USP47 UST UTF1 UTRN UTY UVRAG VAMP5 VAV2 VAV3 VCAN VEGFB VGLL4 VIM VKORC1 VKORC1L1 VMP1 VNN1 VOPP1 VPS13A VPS13B VPS13D VPS33B VPS41 VPS50 VPS54 VPS8 VSIG4 VTI1A VWA8 WASF1 WDFY2 WDFY3 WDFY4 WDR20 WDR26 WDR37 WDR44 WDR49 WDR7 WDR70 WIPI1 WRNIP1 WSB2 WTAP WWOX WWP2 XKR6 XPO6 XPO7 XPR1 XRCC4 XRN1 XRRA1 XYLT1 YPEL3 YRDC YWHAG YWHAH ZBTB16 ZBTB47 ZBTB7A ZC3H3 ZCCHC14 ZCCHC2 ZCCHC7 ZCWPW2 ZDHHC19 ZDHHC2 ZDHHC20 ZEB2 ZER1 ZFAND3 ZFAND6 ZFAT ZFC3H1 ZFP91 ZFPM1 ZFYVE1 ZFYVE28 ZFYVE9 ZGPAT ZHX2 ZHX3 ZMYM2 ZMYM4 ZMYND19 ZNF148 ZNF251 ZNF282 ZNF337 ZNF358 ZNF407 ZNF410 ZNF438 ZNF516 ZNF564 ZNF565 ZNF609 ZNF644 ZNF652 ZNF654 ZNF670 ZNF700 ZNF710 ZNF718 ZNF746 ZNF777 ZNF782 ZNF787 ZNF804A ZNF805 ZNF81 ZNF852 ZNRF1 ZNRF2 ZRANB1 ZRANB3 ZSCAN32 ZSWIM6 ZXDC ZYX
